Paper: PMC6909624
Gene lists read by software from the paper's tables and supplementary files (Rummagene). Names were converted to human gene symbols, whatever the organism studied; row order is not kept.

Column: 13046_2019_1480_MOESM1_ESM.doc-0-Gene
Caption: PCR System (Applied Biosystems, USA). Primers used for qPCR are shown in Additional file **1**  Additional file 1: Table S1. Oligonucleotide primers for quantitative qRT-PCR analysis
Genes (8): ALOX12, FFAR1, FFAR2, FFAR3, FFAR4, GPR31, GPR75, VEGFA

Column: 13046_2019_1480_MOESM1_ESM.doc-1-Gene
Caption: PCR System (Applied Biosystems, USA). Primers used for qPCR are shown in Additional file **1**  Additional file 1: Table S1. Oligonucleotide primers for quantitative qRT-PCR analysis
Genes (10): FFAR1, FFAR2, FFAR3, FFAR4, GPR31, GPR75, MMP13, MMP2, MMP7, MMP9
